Paper: PMC4393184
Source: Rummagene, which extracts columns of genes from supplementary tables. Genes are given as human symbols even where the study used another organism, and not in the table's order.

Column: phy20003-e12225.pdf-1-EDN2
Genes (16): TLR3, TLR4, TLR7, NLRP3, TLR9, TLR6, IL6, NOD2, PCNA, IL10, TLR2, RIGI, TLR5, TLR1, NOD1, TLR8
